Paper: PMC8017607
Source: Rummagene, which extracts columns of genes from supplementary tables. Genes are given as human symbols even where the study used another organism, and not in the table's order.

Column: 12876_2021_1734_MOESM1_ESM.docx-1-Gene_symbol
Caption: samples. The demographic and clinical features of these patients were listed in Additional file **1**  Additional file 1: Supplementary Table I. Baseline clinical characteristics of patients with gastric cancer in this research. Supplementary Table 2. The prognostic related ARGS screened by univariate Cox regression analysis. Supplementary Fig. 1. Differentially expression and prognosis of VEGFA in gastric cancer. (a) Differentially expressed VEGFA between GC and normal gastric tissues from TCGA cohort. (b) Kaplan–Meier analysis of the prognosis of VEGFA in TCGA cohort. (c) Kaplan–Meier analysis of the prognosis of VEGFA in GEO cohort
Genes (17): PDGFRB, F2R, SERPINE1, AGT, CD36, ADAMTS1, CAV1, SPARC, COL4A1, PLAUR, ANGPT1, KIT, ANGPT2, PROCR, JAM3, APLNR, DCN
